Paper: PMC10571502
Source: Rummagene, which extracts columns of genes from supplementary tables. Genes are given as human symbols even where the study used another organism, and not in the table's order.

Column: ECE3-13-e10610-s001.docx-0-Gene_name
Caption: and another six species. The species and T2R gene names are listed in Table **S1**  Table S1  Click here for additional data file
Genes (17): TAS2R1, TAS2R10, TAS2R13, TAS2R14, TAS2R16, TAS2R3, TAS2R38, TAS2R39, TAS2R4, TAS2R40, TAS2R41, TAS2R42, TAS2R5, TAS2R60, TAS2R7, TAS2R8, TAS2R9

Column: ECE3-13-e10610-s001.docx-1-Gene_cluster_clade
Caption: and another six species. The species and T2R gene names are listed in Table **S1**  Table S1  Click here for additional data file
Genes (11): TAS2R1, TAS2R16, TAS2R3, TAS2R38, TAS2R39, TAS2R4, TAS2R40, TAS2R5, TAS2R60, TAS2R7, TAS2R9
